Paper: PMC5307362
Source: Rummagene, which extracts columns of genes from supplementary tables. Genes are given as human symbols even where the study used another organism, and not in the table's order.

Column: srep42691.nxml--Nearest_gene
Caption: (closest gene GATA3), and rs16832956, rs17251221, rs13095172 and rs10222633 in CASR) as shown in **Table 1**  Characteristics of the single nucleotide polymorphisms (SNP) used for genetically determined serum calciumFAM162ADGKH/KIAA0564VKORC1L1PARP9WDR5BCSTA;CASRCCDC58CASRGATA3CSTA
Genes (8): MIX23, VKORC1L1, CSTA, FAM162A, PARP9, GATA3, WDR5B, CASR
